Paper: PMC11435719
Source: Rummagene, which extracts columns of genes from supplementary tables. Genes are given as human symbols even where the study used another organism, and not in the table's order.

Column: vaccines-12-01040.nxml-Table_1-CyTOF_Markers
Genes (5): CXCR5, CXCR3, CD27, CD38, CCR6

Column: vaccines-12-01040.nxml-Table_1-Unnamed_1
Genes (5): IL7R, NCAM1, CCR4, CD28, CD274
